Source: Rummagene, which extracts columns of genes from supplementary tables. Genes are given as human symbols even where the study used another organism, and not in the table's order.

Genes (17): BHLHE40, CDX2, DDIT3, FOSL2, FOXO3, JUN, KLF4, KLF5, KLF6, MAFF, MYC, NFIA, NFIL3, RELB, SMARCA4, SREBF1, YY1
Column: ADVS-12-2412503-s001.csv--Genes; ADVS-12-2412503-s004.csv--Genes

Paper: PMC11848608
